Source: Rummagene, which extracts columns of genes from supplementary tables. Genes are given as human symbols even where the study used another organism, and not in the table's order.

Genes (10): CDK1, CDC20, CCNB2, BIRC5, BUB1B, CCNA2, DLGAP5, CCNB1, AURKA, MAD2L1
Column: ol-22-03-12914.nxml--Name
Caption: and MAD2L1. Among them, CDK1 and CCNB1, CCNA2 had the highest scores (Fig. 2; **Table I**)  Top 10 hub genes identified using CytoHubbaCDK1CCNB1CCNA2AURKAMAD2L1BUB1BCCNB2BIRC5CDC20DLGAP5

Paper: PMC8299009
